Paper: PMC12001013
Gene lists read by software from the paper's tables and supplementary files (Rummagene). Names were converted to human gene symbols, whatever the organism studied; row order is not kept.

Column: ADBI-9-2400442-s001.pdf-1-Symbol
Genes (5): ABCA1, ABCA7, ABCB1, ABCC1, ABCC2

Column: ADBI-9-2400442-s001.pdf-2-ABCC4
Genes (5): ABCC5, ABCG2, SLC16A1, SLC7A1, SLC7A2

Column: ADBI-9-2400442-s001.pdf-3-SLC16A2
Genes (9): CLDN1, CLDN11, CLDN15, CLDN4, CLDN5, CLDN6, CLDN7, CLDN8, SLC29A1

Column: ADBI-9-2400442-s001.pdf-4-CLDN24
Genes (7): F11R, JAM2, JAM3, OCLN, TJP1, TJP2, TJP3

Column: ADBI-9-2400442-s001.pdf-5-MARVELD2
Genes (8): APOE, CDH1, CDH5, CTNNB1, FN1, LRP1, PECAM1, VIM
